Paper: PMC12669726 (part 1 of 2)
Source: Rummagene, which extracts columns of genes from supplementary tables. Genes are given as human symbols even where the study used another organism, and not in the table's order.

Column: 41467_2025_65842_MOESM3_ESM.xlsx-Supplementary_Data_1-Supplementary_Data_1_Marker_genes_of_the_six_single-cell_clusters_related_to_Fig_4
Genes (255): GLUL, H4C3, NUCLEOLIN, LYZ, SPNS3, CXCL8, LY6E, MARCKSL1, CEBPA, RAMP1, ELANE, HMGB3, TMEM176B, BIRC3, LSP1, CD300A, TNFRSF1B, SAMHD1, HSPA1A, STXBP5, TFDP2, RETN, S100A11, CYP1B1, LAPTM4B, TSPAN33, TIMP3, CD74, HLA-B, PRDX2, KRT18, HBA2, IL1B, ISG15, MS4A1, ANXA2, ZFP36L1, GCSAML, SERPINB1, ITM2A, SERPINB9, IGLL1, QPRT, S100Z, S100A10, CCND2, AKR1C3, HLA-DRA, PRSS57, XBP1, LTB, MYC, CCL22, HLA-E, CAT, RANBP1, SEC61B, GYPC, GBP4, TNFAIP2, AZU1, CD300E, PSAP, HSPD1, TYMS, CXCL13, LIMS1, CTSG, HBA1, ICAM3, SERPINA1, TMEM123, BST2, AHSP, RUNX3, GINS2, NPW, CTSB, CYBB, NFIL3, HSP90AA1, PCNA, FABP5, LGALS1, HLA-DQB1, P4HA1, BARX1, MAFB, CCR7, HOMER3, IFITM3, GALNT2, MPO, CTSD, CD14, S100A9, HLA-DRB1, BCL2A1, IFI6, PADI4, HLA-DQA1, CCL19, CD99, HSPA8, PRTN3, HCST, RFTN1, PPA1, HSPE1, CSF2RB, CTSW, REL, FSCN1, GMDS, CD52, RPL22L1, FTH1, CST7, MX1, MARCKS, TIMP1, CYTL1, TCF4, EIF1B, SLC7A11, RPS4X, IFI16, SLC40A1, LGALS3BP, TFPI, CD163, PPBP, ALDH1A1, NFKB1, TNFRSF18, BNIP3L, HLA-DPA1, S100A6, TTC27, GTSF1, PLD3, ANGPT1, EGFL7, NME1, FCER1G, GATA2, MCM6, IGFBP2, GPX1, LILRB1, IL7R, MCM7, HLA-DPB1, CCL2, IL18, EIF2AK2, IFI44L, EBI3, FCGR3A, LAT, SPINK2, HOXB9, CD96, CD69, CKS1B, FGL2, EEF1B2, VCAN, PTPRCAP, SMIM24, DUT, CLC, RFLNB, CD83, HLA-DQA2, GUCY1A1, CDK6, ITM2C, ABCC4, COXFA4L3, HMGB1, CSF2, S100A4, FAM162A, CXXC5, JCHAIN, THBS1, ANXA5, MYB, CCL3, STMN1, HLA-A, RDH10, TNFRSF4, SMYD3, HBG2, XAF1, SELENOP, CD7, INHBA, FXYD2, RAB9A, CD34, BASP1, CD82, GNG11, GZMB, DUSP5, SRM, CCL7, BEX3, ARMH1, UCP2, FOXC1, MACROH2A1, CA1, PNOC, DAPP1, SPINT2, HELLS, MGST1, TUBA1B, CD40, S100A8, YBX3, ITGA2B, CTSL, ODC1, HOPX, MCM4, RRN3, HBB, PCLAF, NUCB2, SOD2, FTL, NPM1, LAMP3, GBP2, HBD, NOP56, NAMPT, MSI2, CLEC11A, KMT2A, CLU, HBM, SOX4, LGALS3, PDLIM1, POU4F1, TYMP, S100A12, H2AZ1, HLA-DMA

Column: 41467_2025_65842_MOESM4_ESM.xlsx-Supplementary_Data_2-Supplementary_Data_2_List_of_signature_pathway_genes_related_to_Fig_4_5_and_Supplementary_Fig_4
Genes (5): DNMT3B, ADGRG1, CD34, SOCS2, SPINK2

Column: 41467_2025_65842_MOESM4_ESM.xlsx-Supplementary_Data_2-Unnamed_1
Genes (39): PAQR6, IQGAP2, CLN5, EIF2S3, NF1, PLCH1, ZBTB39, ADGRG1, ZNF500, CSDE1, ARFGEF1, ABCG1, SLC9A7, C2CD2, PNPLA4, RBPMS, NIPAL2, PPIG, ZNF304, UBR5, LRRC61, ARPP19, ZFP30, RABGAP1, FRMD4B, ARL3, LRRC8B, ATP1B1, CDIP1, TRAF3IP2, SETDB1, NAB1, TGIF2, MAP3K7, EEF1AKMT3, VGLL4, PPP1R10, CDK12, PTCD2

Column: 41467_2025_65842_MOESM4_ESM.xlsx-Supplementary_Data_2-Unnamed_2
Genes (43): CCNE2, MCM5, ATAD2, DSCC1, UHRF1, CENPU, PRIM1, MSH2, FEN1, POLD3, SLBP, RPA2, CDC6, UNG, EXO1, MCM2, BLM, CDC45, RRM1, CHAF1B, RFC2, POLA1, CASP8AP2, MCM6, WDR76, PCNA, USP1, NASP, CLSPN, TIPIN, DTL, GINS2, HELLS, RRM2, RAD51AP1, E2F8, CDCA7, GMNN, UBR7, MCM4, BRIP1, RAD51, TYMS

Column: 41467_2025_65842_MOESM4_ESM.xlsx-Supplementary_Data_2-Unnamed_3
Genes (54): JPT1, SMC4, KIF23, CDCA3, TPX2, NUSAP1, TTK, KIF2C, NEK2, TMPO, CKAP2L, AURKA, G2E3, CCNB2, CDK1, CKAP2, TOP2A, NCAPD2, MKI67, CKS1B, HJURP, KIF20B, BIRC5, UBE2C, CENPE, CENPA, CDCA2, KIF11, AURKB, GAS2L3, CDC20, TACC3, CBX5, ANLN, BUB1, CDCA8, GTSE1, RANGAP1, NUF2, CKS2, TUBB4B, ECT2, CTCF, CENPF, HMMR, ANP32E, NDC80, CKAP5, LBR, DLGAP5, CDC25C, PSRC1, PIMREG, HMGB2

Column: 41467_2025_65842_MOESM4_ESM.xlsx-Supplementary_Data_2-Unnamed_4
Genes (111): PTK2B, CSF1R, GSN, ATP2C1, NPHS2, EZR, HAX1, MICALL2, PHPT1, PTPN1, CD2AP, NRP1, ABI3, ARHGDIA, GAB1, BAIAP2L2, CDC42BPG, FGF7, DMTN, INSRR, GPR65, FER, DAPK3, HMCN1, CDK5, NTF3, BCAS3, CSF3, CTTN, SIPA1L1, EFS, ANXA1, WHAMM, CDC42, ARHGDIB, PLEK2, ANTXR1, MYH9, IQGAP2, NTRK3, BCAR1, CDC42BPB, BAIAP2L1, GDPD2, PLEC, ESAM, TJP1, ASB2, NRK, CCL27, SHC1, CXADR, TRPM2, PDLIM4, EPS8, PIP5K1A, CARMIL3, NEDD9, PARVA, DTNBP1, RHOA, RAPGEF3, CARMIL2, PARVB, FARP2, TEK, MINK1, FGF10, CLDN3, PLEK, ABL1, S1PR2, TNIK, PHACTR1, MCU, THSD7A, CLDN19, F11R, HCLS1, KIT, CASS4, NOTCH2, RALA, SEMA3E, PTK7, PARVG, CARMIL1, THSD7B, STAP1, ARAP1, AUTS2, ABL2, RICTOR, HRAS, GRB2, PAK1, BAIAP2, PDGFRA, CDC42BPA, MDK, GMFG, SYDE1, BRSK2, CAPN10, HCK, MKLN1, TRPV4, S1PR1, FLNA, FES, RAP2A

Column: 41467_2025_65842_MOESM4_ESM.xlsx-Supplementary_Data_2-Unnamed_5
Genes (11): CASS4, BCAR1, MCU, DMTN, NEDD9, GSN, WHAMM, ARAP1, EFS, GDPD2, HMCN1

Column: 41467_2025_65842_MOESM4_ESM.xlsx-Supplementary_Data_2-Unnamed_6
Genes (45): TWF2, CARMIL2, SPTBN2, VIL1, FLII, PIK3CA, GSN, DMTN, ADD1, SPTBN5, TMOD3, VILL, CRACD, SCIN, SPTAN1, SPTB, LMOD3, SPTBN1, LMOD1, RDX, SWAP70, WASHC2C, CAPZA3, CAPZB, CARMIL1, LIMA1, SVIL, SPTA1, ADD2, TMOD4, SPTBN4, IQANK1, ADD3, LMOD2, TMOD2, CAPZA2, EPS8, TWF1, MTPN, AVIL, TMOD1, TRIOBP, CAPG, PLEKHH2, CAPZA1

Column: 41467_2025_65842_MOESM4_ESM.xlsx-Supplementary_Data_2-Unnamed_7
Genes (269): WASHC3, S100A10, TACR1, F2RL1, WASF2, ARFIP2, DMTN, EPS8, ARHGEF5, TMSB15A, WASF3, WHAMM, KANK1, CDC42EP1, PIK3CA, BRK1, PPM1E, ROCK2, GBA2, RHOC, ID1, BAG4, ARHGEF10L, RHPN2, NCK1, CTTN, WASHC4, FCHSD1, CORO1A, SYNPO, ARHGEF18, NCKAP1, PRKCE, ARPIN, CYFIP1, SHANK1, FLNA, CARMIL3, TWF2, SPTA1, SWAP70, SH3BP1, SPTBN1, ARPC4, ARHGEF10, KANK3, CAPZA3, TPM1, FHOD1, ARHGEF15, ARF6, ARPC1B, MYADM, RDX, PRKCD, WNT11, TSC1, SSH3, CXCL12, PLEKHH2, CDC42EP4, ARFGEF1, BBS4, PFN1, HCK, ADD2, DLC1, INPP5K, C15orf62, ARPC3, CIT, PAK1, FERMT2, CDC42, TGFB3, GRB2, WASHC1, MYOC, PLEKHG2, SCIN, PPM1F, AP1AR, RHOA, ABI2, RGS4, RGCC, SFRP1, ARFIP1, PIK3R2, FCHSD2, CTNNA2, CFL2, EPHA1, SVIL, DLG1, TJP1, MTPN, PAK2, CARMIL1, CCL11, WNT4, ESAM, KANK4, MTOR, NF2, BAIAP2L1, WASHC2A, TMOD3, LMOD1, CORO2B, DSTN, ACTN2, CDC42EP2, PXN, FER, CAPZA2, SEMA5A, CDC42EP3, DBNL, MAGEL2, SERPINF2, SORBS3, COTL1, CSF3, WASL, CAPZB, HCLS1, ARHGAP18, CAPG, PFN2, C9orf72, TTC8, DNAI3, SHANK3, SLIT2, DBN1, TMSB4X, HIP1R, CDC42EP5, GMFG, PFN3, LIMCH1, LIMK1, ARPC5L, TMOD2, STMN1, LMOD2, PYCARD, LMOD3, PTK2B, BAIAP2, PPFIA1, WASF1, PAK3, EVL, CCL21, RASA1, ARHGAP40, CYRIA, RAC1, ADD1, MTSS1, SLC9A1, ACTG1, VILL, CD47, NAA80, TRIOBP, MKKS, BAIAP2L2, ASAP3, GSN, ADD3, CCL26, WDR1, RICTOR, ABITRAM, WASHC2C, BIN1, CLASP1, SPTBN4, ABL1, ALMS1, ELN, PDXP, APOA1, GPR65, GMFB, CCR7, CCDC88A, TMSB4Y, DAAM2, PTGER4, CCL24, PHLDB2, FMN1, SPTAN1, FHOD3, VASP, CLASP2, TMOD1, ROCK1, LATS1, ARHGAP6, KIRREL1, CRACD, SNX9, CAPZA1, SDC4, CARMIL2, F11R, NPHS1, PICK1, CGNL1, PFN4, CYRIB, CX3CL1, SSH2, ARHGAP28, TESK1, WAS, FLII, SSH1, VIL1, SPTBN2, ARPC1A, RAPGEF3, MET, NRP1, CORO1B, HAX1, PIK3R1, SYNPO2, ITGB1BP1, FRMD7, TMOD4, TWF1, TMEFF2, ARAP1, IQANK1, SMAD3, TMSB15B, AVIL, SYNPO2L, CYFIP2, TRIM27, BRAF, S1PR1, ARPC2, TACSTD2, TGFBR1, LPAR1, WASHC5, ARF1, ALOX15, MLST8, ARHGAP35, LIMA1, NCKAP1L, SPTB, TMSB10, NCK2, PRKN, PLEK, RHPN1, CCN2, TENM1, ARPC5, SPTBN5

Column: 41467_2025_65842_MOESM4_ESM.xlsx-Supplementary_Data_2-Unnamed_8
Genes (113): WIPF1, DBN1, TFPT, WIPF2, PDLIM2, EHBP1L1, PLS1, PLS3, DIAPH2, SPECC1, CORO1A, PSTPIP2, GAS2, ACTN1, TPM2, ACTN3, SPTBN4, FMN1, PDLIM1, TSC1, COTL1, RAC3, PAK1, GAS2L1, DIAPH1, MYO3A, TPM1, KEAP1, IQGAP1, POF1B, ESPN, MISP, ACTN2, DIAPH3, TWF2, SMTNL2, WAS, GDPD2, MYO18B, COBL, MYO1A, JAM3, VPS18, FHDC1, NCKAP1, EZR, DUSP22, ACTC1, LCP1, RHOQ, SHROOM4, LMOD1, CARMIL1, RAC2, PDLIM5, AIF1, LDB3, ACTBL2, MYO9A, TPM4, HCK, PDLIM7, HCLS1, SRC, DNAJA3, AVIL, SPECC1L, SMTN, TEK, APC2, RCSD1, LMOD2, ARHGAP6, WASL, ACTG1, GAS7, MARK2, AMOT, FYN, PDLIM3, ACTA1, DBNL, PALLD, MYO1B, DMTN, CD2AP, MYO5A, GJB6, PAWR, YES1, PSTPIP1, ANXA1, TWF1, TPM3, PDLIM4, EHBP1, GAS2L2, GAS2L3, WIPF3, ACTB, MYO9B, CORO1B, MYO6, PRICKLE4, CTTN, WHRN, SMTNL1, TMOD1, DPYSL3, ACKR2, AIF1L, MYO1C, RAC1

Column: 41467_2025_65842_MOESM4_ESM.xlsx-Supplementary_Data_2-Unnamed_9
Genes (79): ABLIM1, CORO1B, TRIP6, FLNA, FHL3, MYH9, XIRP2, MYH7, PLS3, PDLIM2, ACTA2, GAS2L2, CYBA, LDB3, SIPA1L3, TPM1, VIL1, FBLIM1, ABLIM3, FERMT2, PXN, ACTN1, SYNPO2, TEK, SEPTIN12, NEBL, SEPTIN7, ROR1, TLNRD1, GAS2L1, LIMA1, PRICKLE4, SEPTIN9, DAAM1, SORBS1, PRKCZ, LPP, XIRP1, MARCKS, PGM5, MST1R, TPM3, ILK, RFLNA, CRYAB, DCTN4, PALLD, MYL9, FHOD1, TPM4, ZYX, PDLIM4, CNN2, LCP1, MICALL2, MYH10, PDLIM3, MYH14, RFLNB, MYL12A, MYO1C, SEPTIN11, PTK2, FLNB, PDLIM7, MYLK, BAG3, MYH6, PLS1, FSCN1, FAM107A, ACTA1, ACTN4, LIMCH1, SYNPO, PDLIM5, MYL12B, PDLIM1, SHROOM4

Column: 41467_2025_65842_MOESM4_ESM.xlsx-Supplementary_Data_2-Unnamed_10
Genes (8): ADD2, CAPZA3, CAPZB, MTPN, CAPG, ADD1, CAPZA2, CAPZA1

Column: 41467_2025_65842_MOESM4_ESM.xlsx-Supplementary_Data_2-Unnamed_11
Genes (222): MYO1F, BIN1, FMNL3, MYO10, FERMT1, MYH7B, FLNC, GAS7, ACTN1, MYL4, TWF2, MAP1S, GAS2L3, TMEM201, NEBL, ANXA8, PLS3, SYNE3, GSN, TRIOBP, SHROOM4, VILL, TPM1, ZNF185, TAGLN, MISP, MYO18B, MYH2, KPTN, SHTN1, BLOC1S6, MYO1D, MYO5B, MYO18A, MARCKSL1, TNNI3, FMNL1, MYH13, ESPNL, ANXA6, SYNE2, MYOM2, PANX1, CORO1C, MYH8, MYH9, MARCKS, DBN1, UXT, PKNOX2, CAMSAP3, TRPV4, IQGAP3, ABI3, FLNA, MYOM1, MYO5A, GAS2L1, UTRN, MYO6, SHROOM1, ABLIM2, ARPC1B, ITPRID2, ACTN3, DMD, DMTN, FLNB, MYO1E, SPTBN2, TPM4, SPTB, ACTN2, CORO2A, FSCN2, ARPC5, GJB6, CLMN, CFL1, ARPC3, SLC6A4, IQGAP1, GAS2L2, ACTR2, ACTR3C, CTTN, TNNC1, CCIN, MYO9A, VPS16, LRPPRC, CAPG, CORO1B, PICK1, MYH15, FERMT2, CAPZB, TMOD4, MACF1, MYO16, ACTR3B, ABL1, MYH11, DBNL, PSTPIP2, TLN1, KBTBD13, ARPC5L, KLHL17, EGFR, SHROOM3, MYH6, NRAP, MYO1C, PPP1R9B, PPP1R9A, TPM2, MYH1, MYO1G, CORO2B, CTNNAL1, FSCN3, NEB, ARPC1A, MYOM3, IQGAP2, AIF1, MICALL2, LASP1, ABLIM3, FSCN1, AIF1L, GAS2, AVIL, SPTBN5, HCLS1, DSTN, MYO19, MYO1B, TWF1, TPM3, EZR, ESPN, ABL2, SPTBN1, ADD1, TMOD1, ACTR3, NEXN, USH1C, TULP1, AFDN, ADD2, XIRP2, POF1B, ABITRAM, PLS1, CACNB2, ADD3, ARPC2, HIP1, CYFIP1, SHROOM2, MYO5C, HIP1R, SPTAN1, SYNE1, ABLIM1, MICAL3, COTL1, MYO9B, MPRIP, PVALEF, MICAL1, ERMN, MYO15A, CAPZA1, SAMD14, LCP1, VIL1, TLN2, FRG1, MYH7, TTN, PSTPIP1, CTNNA2, LIMA1, ACTN4, CDK5R1, XIRP1, ANTXR1, RCSD1, MYO1H, MYH3, CORO7, MYH4, MYH10, CORO1A, MYO1A, SPTA1, CORO6, FHOD3, MYO7A, FLII, MYO7B, CTNNA3, SPTBN4, WDR1, SCIN, FMNL2, CAPZA2, SVIL, FHOD1, TNNC2, EPS8L3, CAPZA3, MYH14, AJUBA, CTNNA1, ARPC4, CFL2, PLEC

Column: 41467_2025_65842_MOESM5_ESM.xlsx-Supplementary_Data_3-Supplementary_Data_3_Down-DEGs_in_the_FSClow_ALDH1A1_subset_FSClow_ALDH1A1_vs_others_in_scRNA-seq_related_to_Fig_5
Genes (1661): COMMD6, CAST, DNAJC12, MPZL2, ARPC5, PREX1, TNPO1, PRR13, FLNB, TRPM2, PHACTR2, ITPRID2, RBPJ, TMSB4X, RPL6, NINJ1, RPL39, TSC22D1, NFE2L1, RPS26, APOBR, SIRPB1, SGTB, RASSF2, HOXA9, RNMT, NAPA, POLR2L, PNP, SYNGR2, AGXT, CCDC85B, TSPAN14, OFD1, ROCK1, LIMS1, GASK1B, SFPQ, GSTK1, RPS6KA3, PTPRE, TIMM9, SPCS3, PHLDA1, LGALS3BP, CHD9, GAA, CFAP36, C9orf72, MZB1, NT5C2, HMOX1, MDFIC, PLAAT4, SCCPDH, SOD2, CLU, SHMT2, BLVRA, CCDC71L, NBN, NKG7, RPL26L1, DNAJC15, MYC, H2BC12, PSAP, SLC36A1, TMPO, LILRB4, KIF5B, TRAPPC6A, IL4I1, GOLGA8A, DEAF1, ATP2B1, ARHGAP31, FAM162A, IL17RA, CD47, PTBP1, COXFA4L3, TLR2, ATRX, PEBP1, SPECC1, NOP53, F13A1, NAGK, HELLS, IL18, FOS, TIMP2, SSR3, INPP4B, OCIAD2, RPL7A, CYCS, PLIN2, UBALD2, COQ8A, TGS1, RPS8, CTSZ, SPNS3, PSMD11, ZEB2, IFI6, SAT1, PRSS21, CD74, ACTR3, SUB1, AMN, SDF2L1, RCC2, MPG, CTSD, SLC25A37, B4GALT1, EEF1B2, CNST, IER3, IKBIP, GRN, S100Z, CNIH4, GPRIN3, LHFPL2, SCN2A, CD109, CIMAP1B, TMEM50A, RPS15A, SHTN1, PDLIM1, PNPLA6, CTSS, CD2AP, CDKN2A, JUNB, EDEM1, LYL1, PSMC1, CD69, ODC1, MAML2, QSOX1, CHEK1, SLC38A2, TNFSF10, TMEM170B, IRF7, TNIP1, POLR1D, TMEM176A, CST3, SYNGR1, ST8SIA4, CCNI, LILRA2, RPL23A, DAZAP2, UFC1, JUND, HMGB1, ENG, ENPP2, IFNGR2, CALM1, ACSL4, CHST2, TNFSF13B, ZMYM1, AZU1, NICOL1, PFKP, SLC44A1, SMC1A, H2AC20, N4BP2, RPL12, ZNF395, PIK3R5, SUCNR1, S100A4, CYRIB, TYROBP, TPMT, CFD, LAMTOR2, ERICH1, RPL22L1, NBPF15, RB1, ALKBH7, TKT, COPE, BNIP3, HERPUD1, XAF1, POU4F1, ZFAND5, SUMO3, PRKACA, UQCRC1, NRIP3, XPA, CNN2, CTSG, MTCH2, PSMD3, NASP, SLA, ADAM8, RPL8, PHC2, CCDC112, RAB10, CASP4, RHOF, MACROH2A1, NREP, UXS1, PSMC6, GATA2, PTPN12, MAGOHB, RGS10, ATG7, PFKL, RPL41, ERI1, APRT, ITGB2, KIT, ITGAX, SSR1, VPS37A, CKB, ACTB, HEXA, HDAC2, TMA7, SRI, ATP11A, NPEPPS, SLC36A4, GNAS, BASP1, LYZ, KIAA0232, MAP7D1, RFLNB, ETS2, TAOK3, EZR, RESF1, CYP1B1, EVI2B, LY86, ALDOA, P4HB, VIM, ZFP36, INKA1, MBP, MSRB3, MACF1, ADAM9, MGAT1, SNRPB, PGP, RPL14, EEIG2, GSN, RPL27A, NIBAN2, NFIX, ZNF217, MLF2, TYMS, CDC40, CAB39, CD300E, GCNT1, IER5L, PTTG1IP, RPS19BP1, IGF2R, FLNA, PLSCR1, MED13L, PLPPR3, KGD4, AHNAK, CHD7, TMEM33, CTNNB1, LMNB1, SMC4, MRPS25, BIVM, CLMB, RPL35A, SFT2D1, ATF7IP2, ATP6V0D1, COMMD8, LACC1, MCM3, ZFP36L1, C1orf162, HOMER3, RPL36A, NPDC1, RTL8C, RPS7, TM9SF3, USP4, ATP8B4, AP1S2, FUS, PCMTD1, MLC1, EMID1, DAPP1, MEGF9, PFN1, ADGRG1, RPL19, VAPA, CCL5, CEBPA, SLC40A1, HECA, MTSS1, GNAI1, FCGRT, HLA-A, FAM50A, TRIM24, ACSL3, TUBA1A, CD36, DYNLL2, NCOA4, NIN, SLC11A1, ASAP1, SRSF5, CAPN2, TRIB1, PSMD4, KCNK17, LRRC8C, HSD17B11, LAIR1, USP3, PGK1, NAIP, CSGALNACT2, PRKACB, SOCS2, CDC50A, NDUFA8, MCM6, FLII, DYNLT1, RPL21, DDX39A, CHST12, MARCKSL1, SERPINB1, MBOAT7, EID1, TUBA4A, GBE1, ZBTB7A, SLC11A2, SRGAP2, RPL37, DUT, AP2M1, H1-10, LMAN1, DNAJB11, DNAJC3, SRA1, PA2G4, GTF3A, NCOA3, KPNB1, PTPRCAP, WDFY3, TBCC, EDEM3, BLVRB, SERPINB6, WIPF1, CYTL1, NF1, ZNF766, ARF3, ARHGAP26, PSMA4, RPL34, MMP19, RPS15, HSP90B1, APOL4, CYRIA, PSMB6, RPS28, CENPU, COLGALT1, MCM5, LAPTM4B, RPS13, CCDC88A, CLIP1, MVP, STK4, CCDC3, NDUFB1, NDUFS6, TEX30, EDF1, TUBB6, RPL5, MTMR6, CAPG, PDLIM7, HSPH1, MACC1, ATP1B3, PTAFR, EIF5, ITM2A, RPL28, NBPF10, MCL1, CLTC, TRIM13, LAP3, ACSL1, LETMD1, SLC43A2, SINHCAF, SORL1, STK17B, RPL23, HCST, TFDP2, ACOT11, CD4, ITGB1, DNAJC5, U2AF1, ANXA2, IGFBP2, CPPED1, IPO5, CYBB, G0S2, HINT1, MAGT1, ADA2, ATL3, COX6B1, CD46, HOOK3, PAK2, RASSF4, TPM3, CDK6, IQGAP1, LDHB, PPP2R1A, RPL36, ERBIN, UBC, EIF3F, SSH2, MTURN, AIF1, CDV3, C6orf62, SPON2, SPATC1L, CAVIN1, ARRDC3, LMO4, MOB3B, ITGA6, RAB11FIP1, RGS19, EEF2, DENND6B, RHOA, TESPA1, EIF4EBP2, NAMPT, CLNS1A, SLC75A1, CRELD2, GLRX, RNASE6, COX7B, NOP10, KMT2C, ANTKMT, LILRB3, OGFRL1, SARAF, PSMC3, SLC25A36, GCSAML, CHML, SLC43A3, ZNF503, PDLIM2, PSMA1, IDI1, RGL4, GCA, FBP1, MAPRE1, NDRG1, RNF19B, CCNY, POMP, TBC1D14, MT-ND5, PROM1, PRELID1, GPCPD1, RETN, BTF3, PSMB1, TUBB, TRA2B, LAPTM5, TNFAIP2, SPPL2A, ADAMDEC1, HOXA7, PDIA4, CHTOP, SPI1, HSP90AB1, RNASE2, NXF1, SASH3, EXOSC6, GADD45B, JOSD2, SLC39A8, CD86, TMEM59, ATP5MJ, RPS19, TUBA1B, UBA6, SYPL1, SMYD3, INTS1, ARL8B, CD38, RAC1, GINS2, APIP, GADD45A, ZNF22, CDKN1A, TAF1D, HLA-DQA2, SLC1A4, ARAP1, FCGR2B, OSTF1, IFITM2, LGALS3, YWHAB, CITED4, C2, COX20, FGFR1OP2, HNRNPR, TNFRSF1B, PPIF, HYOU1, RPL18, PSMC4, CCNDBP1, RPL29, NPC2, DMXL2, PCNA, ST13, GNA15, RREB1, ADA, BANF1, GPR65, MMRN1, CTNND1, HOXB9, RPLP0, HNRNPDL, AGPAT3, FNTA, MYH9, GUCY1A1, HOXA5, FBXW9, COMT, RAB1B, TLE4, HSP90AA1, PNISR, RELB, CPM, EHD1, PAK1, SPINK2, VDAC2, HLA-C, CLSPN, TAF10, NHERF1, ZBTB8A, TMEM150A, IMPDH2, COPS3, TNIP2, TTC14, LY96, HCK, PRDM16, DHFR, MYO1F, CAMLG, CCT5, FIS1, RCBTB2, SMIM30, LRRC59, SCN9A, ABCC1, SLC8A1, TASL, SERINC1, CD96, EIF5A, MYO1G, SLC1A5, C1QTNF4, SIRPA, CHMP4A, RPL32, HNRNPM, THBD, PRNP, DAPK1, CYB5B, PRDM1, RAP2C, ARPC1B, YME1L1, HIPK2, ZFAND1, XRCC6, TNFAIP3, HLA-F, NSMCE2, ADGRE2, GLIPR2, UGGT1, TUBB4B, APLP2, PTPN22, TGFBR2, PDCD6, NPM1, SDCBP, CYFIP2, DCAF13, PTPRC, NFKBIA, UBE2L3, RRAS, SLC25A1, RPL10A, TLN1, NDUFB9, ZFR, NDUFS8, S100B, RBM39, BEX3, CFP, RHOU, RPS25, ZNRD2, SOCS3, VPS29, ABR, DOCK2, NPLOC4, PCNX1, SNCA, IL1B, CDC42EP3, AGFG1, RETREG3, MAP3K2, BRD4, PRKCA, ANXA5, GAPDH, DARS1, NOB1, AGTRAP, FASN, ACTR2, STX6, INSIG1, COX11, CSTB, SKI, RPS27A, FYB1, C3AR1, PSMB7, APOBEC3A, ATP6V0B, PICALM, PCLAF, S100A8, SP1, SERPINA1, LUC7L3, FAR1, XPO1, EBPL, PSME1, EIF3A, CCDC124, MFSD1, SNX6, SLCO3A1, RRP7A, EPS8L2, RAB37, FUT4, FGL2, KIF2A, MARCO, NCF4, TGOLN2, GALNT2, RPL18A, GMDS, PPDPF, SH3BP5, PDCD4, ZNF385A, FAM107B, RHBDD2, ZWINT, SLC2A3, NCF2, GTF3C6, ARHGDIB, FURIN, RHOQ, POR, ITGAE, IER2, EIF4E2, EIF3E, DNM2, EMD, AHR, KDM7A, CDK2AP2, SHKBP1, HSBP1, MPO, USP1, ABLIM1, NDUFS4, CHCHD10, FPGS, TPM4, SNRPG, GLIPR1, UBA1, DPYD, CDKN2C, NABP1, HLA-B, SSRP1, LGALS2, AARS1, TEC, BCLAF1, LYST, IFNGR1, PHF3, SERPINB2, STXBP2, HSPA8, SMCHD1, HLA-DRB1, PID1, CX3CR1, PLA2G7, RSL1D1, LSM4, RPL9, LPCAT2, SMCO4, ANPEP, CAPZA1, GYPC, AKR7A2, CRIP1, RAP2B, MIDN, GBP2, BACH1, BCL6, KDELR2, SH3BP2, ADCY7, FKBP15, ATP5F1E, DBI, MCUB, ZNF292, TSPO, KDM3A, VSIR, SERPINB9, BCL11A, ENO1, RPL35, DBNL, MCTP1, GRB2, HMGB3, RPL11, U2SURP, COX6C, RPL4, ZSWIM6, NUP62, ATP1A1, VOPP1, WDR1, IRAK1, MBOAT2, IGSF6, AK2, EML4, TLR4, NSD2, SSBP2, S100A9, TSC22D3, DSE, CIB1, SOAT1, ALDH1A1, TCEAL4, DDX60L, GTF2A2, CD14, SELENOP, MT1X, NEGR1, LILRA6, REEP5, NHERF2, FNDC3B, CLEC2B, MGST1, TXNDC17, LENG8, TCF4, ATP6AP1, TET2, FLOT1, DEK, AP2S1, TEX264, TIMM17A, HPS3, ARL8A, CCL28, MEF2C, YIF1B, SV2A, CPD, PDE4DIP, RPL30, SYTL1, CMTM6, LPXN, SEC11C, RPS12, MCMBP, PLAGL1, RAPGEF1, C5AR1, KDM5B, ERAP2, UBE2Q2, COX8A, NENF, RIOK3, TREM1, MRPL33, SDC2, CISD3, CCR2, GLUL, NIBAN1, CLTB, RPS11, PBRM1, TOPBP1, TMEM14B, AKR1C3, ZRANB2, ATP6V0E1, UTP23, AQP9, BTG1, MVD, CMIP, CENPM, MT-ND2, PRSS57, RBIS, TTC27, FBXW5, CNPY2, IL13RA1, CCND3, CBX3, ALYREF, RACK1, C3orf80, KIFC3, PIM3, PSMD2, EHBP1L1, ELOB, TNIP3, ARHGDIA, TP53INP2, IL6ST, RPS14, ITGAM, IL10RA, MPEG1, POLE4, PLEKHO2, LMNA, SRM, PILRA, LRBA, HNRNPA2B1, ZNRF1, ASRGL1, ACTN1, DEF8, SVIP, FABP5, TFRC, ID2, LTB, PDE4A, LY6E, NDUFS7, ETF1, STAT3, SEC61B, LXN, XBP1, NFKB1, SUPT4H1, CLEC4A, MINDY2, AAK1, FAU, GRK3, UQCC2, ALDOC, TNFRSF4, AGTPBP1, ATXN1, H1-5, DAB2, DIPK1B, CBR1, MTHFD2, TYMP, SIVA1, CTSH, H2AZ1, CRYGD, PRKAR1A, CTNNA1, AIG1, SYF2, HMGN2, DAZAP1, GPX4, TAB2, SPINT2, POU2F2, SLC31A2, DOCK5, GNS, SAMHD1, SLC25A3, GK, RPS3, GSTO1, RPS18, PAG1, CXCR4, AOAH, STMN1, SCPEP1, PRAM1, NOTCH1, PTP4A2, FCGR3A, WDFY1, RASSF5, GNB1, MAFB, APP, GNA13, ORAI1, FMNL1, IL6R, AP3D1, CFL1, MRPL52, RPL17, CD99, MCM7, ATP5ME, CSF2RA, ABCA1, CALM3, DHCR24, AGPAT5, CD63, PSMC5, UQCRH, GADD45GIP1, LSP1, CEBPB, PLAUR, BCOR, HLA-DQA1, RPS2, S100A11, CLEC7A, SIGLEC7, NUCKS1, ABHD14A, BCL2A1, NACA, ARHGAP30, LILRB1, IL1RN, IRF2BPL, BMI1, FBRSL1, PLEC, EWSR1, TOM1, RPL24, DDIT4, DIMT1, EIF2S2, METRNL, SETD3, CD52, IMPA1, POLR1F, HNRNPUL1, CPNE3, MTIF3, PPP4C, FUCA1, CCR1, AURKAIP1, CELF1, MPI, RPLP1, LFNG, PADI4, VMP1, OAZ1, CTNNBL1, DTWD1, FRY, THBS1, MYL12A, RPS4X, CCL7, HLA-DQB1, TOMM20, IRF2BP2, MRPL20, MRPL12, PTGER4, UBE2D1, NECTIN2, HNRNPUL2, IFTAP, POLR3GL, APEX1, CPXM1, MAP1LC3A, CALR, HSD17B4, CENPW, CD163, ORAI3, AGO4, SEC61A1, TERF1, GMPS, CD44, NAA10, NCEH1, OLFML2B, FLVCR2, RNASE3, NFE2, LGALS1, H3-3B, SEMA6B, CRBN, IVNS1ABP, SH3BP1, QPRT, PSMB2, MCM2, JAK3, GNG5, ELANE, TLK2, MXD1, BAZ1A, DNAJC1, ACTR1B, MNDA, SRGN, FTL, RNF213, CYSTM1, TOMM7, BRD2, TAX1BP1, HEXB, S100A10, MAP1A, PTPN2, MS4A4A, COL24A1, PRDX2, JCHAIN, RAD23A, ATP13A3, CYBA, AKAP13, EGFL7, HMGB2, RPS24, EIF3D, RPL37A, PPT1, PKM, WARS1, IRX3, CIBAR1, CARD16, CTSL, IRS2, MANF, SNX20, ACER3, CAP1, ARPC4, GAS7, GPX1, PPA1, DPYSL2, HNRNPA1, SMIM14, PSMB3, BNIP3L, RPS6KB2, CD7, HNRNPD, HK3, MAP2K3, DUSP1, CCR5, MOB1A, PRDX1, BCAT1, RSRP1, RAB4B, FOSL2, EVL, GET1, CEBPD, DRAM1, NDUFA3, ZNF106, LILRA5, ZYX, SLC25A39, VCP, TIMP1, EMILIN2, APPL1, SCO2, ACAP1, RPS23, STAT1, ATP1B1, ISG15, CDKN1C, ANXA6, STAT2, ICAM3, RBP4, RPS6KA1, NDUFA5, MAP3K1, ATG3, RPL15, NUMB, ANGPT1, TGFB1, HNMT, MCM4, JPT1, DSC2, MYO5A, VMA21, HRAS, TXNL4A, N4BP2L2, IGLL1, LDLRAD3, MOB3A, GM2A, POU2F1, PCBP1, MS4A7, PRKAR2B, MS4A6A, FPR1, RPS9, ITM2C, LCP1, HSH2D, SLC3A2, MT-CYB, NCKAP1L, ADM, COPZ1, EPSTI1, SLC7A5, PAXX, CLEC12A, OS9, RPS3A, SH2D1A, CLEC5A, EIF4H, ARRB2, GYG1, UPF3A, CYTH1, RPS27, FAM216A, EIF4B, SLC2A5, CORO1C, SURF4, SKIL, HPCAL1, TM7SF3, EBI3, ATRAID, CASP6, COX7A2L, FTO, KYNU, FCGR1A, RPS29, RUNX3, NDUFA6, LSM7, PSMD1, CSF1R, EPB41L3, ADH5, ATF4, ATP5MC2, METTL23, RPS6, BEND5, IDH1, CGAS, EMB, HNRNPA3, GPS1, BRI3, RPL10, CTDNEP1, HEXD, RGS18, H2AJ, CUTA, VASP, PPP4R3A, TPP1, RPS5, GOLGA8B, RNH1, NT5C, PKIB, RPL31, IER5, CD68, AZI2, RPSA, UFD1, EIF1B, OLR1, TUBGCP2, CEBPG, LACTB, GTSF1, QKI, PHPT1, PSME3IP1, EFHD2, F11R, MYL6, CXCL16, EIF4G2, NSFL1C, BAALC, CCL3, TMEM176B, SPG21, ANTXR2, HIF1A, BTG2, ITGB7, HOPX, LDHA, RAB27A, ZEB1, HCLS1, NT5C3A, IQGAP2, C1orf122, IL4R, F2R, RPL3, PDXK, ERP44, ATP5PD, PHLDA2, HSD17B12, SEC61G, KIAA0930, TUT7, TCIRG1, PLD3, HHEX, REX1BD, IFI30, DDX5, SH3BGRL3, GAMT, MAP3K20, GMPR2, KAT6B, MRPL41, TPT1, COMMD7, ALOX5AP, MZT2A, ADGRE1, RAB32, SPTBN1, EIF4G1, CDC42, S1PR4, BMP2K, CITED2, BTN3A2, EMC3, P4HA1, CD53, VCAN, GOLPH3, PPP2CA, BRI3BP, CCL2, KIF22, HLA-DPA1, RPS10, TUBA1C, RPAP2, NUDCD2, RAB5C, SLC16A3, UPF2, TMEM91, ATP2A3, EEF1A1, CD300A, MPHOSPH8, WDR82, HMGCS1, HLA-DMB, GNB2, BZW2, SPAG9, EIF3H, PDIA3, COPS9, SPTAN1, BZW1, LARS1, PSMA7, IKZF1, RANBP1, EIF2S3, TMSB10, BCL3, OSBPL8, TNS3, SH3KBP1, IRAK3, CCPG1, FARSA, CDC42SE1, RGS2, SLC15A3, SETX, SRSF3, KRR1, SERPINB8, CISH, RPS21, HSPA5, RPL7, NFKBIE, BAZ2B, SFT2D2, CKAP4, ADAP2, COTL1, PLXNB2, RNF13, CTSB, RPL13, ATXN7L3B, DIAPH1, BST2, WDR26, MGST3, SIGLEC10, FCGR2A, WDR86, THEMIS2, UPP1, DYNC2I1, RAB3D, HSPA9, CSTA, IL10RB, PGM1, S100A12, PDIA6, ADAM10, RBMS1, NCF1, PPBP, TMBIM6, CD40, DYNC1LI2, METTL9, GATD3, PRTN3, CD59, KCTD12, PFKFB3, ERG, PPIB, GNAI2, MT2A, IL7R, PTPN6, DTYMK, S100A6, BAZ1B, OTUD1, KRT18, TTYH3, YWHAZ, TNFAIP8, RHOG, CD37, LMO2, SMPDL3A, EREG, OSBPL11, VDAC3, PBXIP1, CAMK1, CYTH4, CAPZB, LRRC25, COQ4, ST3GAL4, SPATS2, UCP2, LST1, SLC25A24, TMEM167A, CPVL, CYB5R4, MARCKS, ANKRD28, MRPL32, MEX3B, DOK3, ZNF33A, RCBTB1, DNMT1, MT-ND3, ECI2, CKS1B, FCER1G, TAOK1, LILRB2, PIK3AP1, KLF6, USP10, SLC25A6, RNASEH2C, MSI2, SMIM26, ATOX1, CFLAR, RPL26, UQCRQ, ARGLU1, PLXDC2, TTC3, GDI2, TK1, EVI5, H4C3, CTSW, PSMB4, GALNT1, B4GALT5, STK38L, DESI1, SLC39A3, IGBP1, EEF1D, FXYD5, P2RX4, MYL6B, RPL22, HACD4, TNRC6B, TACC1, MT1F, VEGFA, CALHM6, CMBL, PGD, KLF10, SLFN5, USB1, RNF125, PEA15, IFNAR1, SWAP70, GPR183, SEC24D, BLOC1S1, PPP1CA, RPN1, CYTIP, DOCK10, SSBP3, TSTD1, DAP, GCC2, FTH1, NPL, ZNF493, VAT1, PRDX6, TMEM127, PGAP6, DSTN, CDA, LRP1, PLAC8, CALCOCO2, FOXC1, SLC7A11, FOXN2, RPL38, CCDC167, LAMP1, LRRC75A, EMP3, RIN2, EIF3L, HSPA4, RBM47, NT5DC2, DICER1, CD93, NUDC, GPR34, PSMD7, ITGAL, RPS20, ELL2, TMOD3, STON2, SMIM24
